Paper: PMC7296128
Gene lists read by software from the paper's tables and supplementary files (Rummagene). Names were converted to human gene symbols, whatever the organism studied; row order is not kept.

Column: v2.xml-Table_1-Gene
Genes (8): THBS1 SERPINE1 HGF PLAU SERPINF1 PTX3 IGFBP2 CXCL8

Column: v2.xml-Table_2-Protein
Genes (6): TIMP1 HGF SERPINE1 CXCL8 IGFBP2 SERPINF1
